Paper: PMC8832813
Gene lists read by software from the paper's tables and supplementary files (Rummagene). Names were converted to human gene symbols, whatever the organism studied; row order is not kept.

Column: 12864_2022_Article_8348.nxml--Orthologa
Caption: first step was to merge common DMCs from L2:L1 (27 433 DMCs) and L3:L1 (2**6**)  Top three common DMGs in Exon150, P250, and P1K for gonadsKCNA2DDB_G0286901NUP50GRIN3ADNAJC16DDX43TMEM35APLCB4SCRIB
Genes (8): DNAJC16 DDX43 SCRIB KCNA2 PLCB4 GRIN3A TMEM35A NUP50
